Source: Rummagene, which extracts columns of genes from supplementary tables. Genes are given as human symbols even where the study used another organism, and not in the table's order.

Genes (21): ABL1, AURKB, AURKC, CDK1, CDK2, FLT1, GSK3B, IGF1R, INSR, LCK, MAP3K2, MAPK1, MAPK8, NTRK1, NTRK2, ROCK1, ROCK2, SGK1, SRC, SYK, ZAP70
Column: v1.xml-Table_6-Kinase

Paper: PMC4032177
